Paper: PMC10831447
Source: Rummagene, which extracts columns of genes from supplementary tables. Genes are given as human symbols even where the study used another organism, and not in the table's order.

Column: mct-23-0102_supplementary_table_s7-2_supps7-2.docx-0-GENE
Genes (35): ASNS ATP2C1 BANF1 BRCA1 C19orf53 CDKN1A CNOT1 CNOT11 CNOT2 CNOT9 DRG2 FERMT2 GET4 GPI HIRA HTRA2 KDSR METAP1 MTCH2 MTX1 NF2 PA2G4 PPME1 RHOA RRAGA SEPHS1 SOCS3 STT3B TAF11 TAF13 TP53 TRIT1 UBE2H WNK1 ZNF593
